Paper: PMC8554080
Gene lists read by software from the paper's tables and supplementary files (Rummagene). Names were converted to human gene symbols, whatever the organism studied; row order is not kept.

Column: fimmu-12-714799.nxml--Gene
Caption: Technologies with primers targeting MICA, MICB, ULBP1, ULBP2 and ULBP3, U20, and U21 ( **Table 1**)  Primer pairs for human and viral genes used in qPCRMICAMICBULBP1ULBP2ULBP3GAPDHHPRTHHV-6A U20HHV-6A U21
Genes (7): GAPDH, HPRT1, MICA, MICB, ULBP1, ULBP2, ULBP3
